Source: Rummagene, which extracts columns of genes from supplementary tables. Genes are given as human symbols even where the study used another organism, and not in the table's order.

Genes (1380): ADAM8 HCAR3 CASP14 MAD2L1 GADD45G E2F1 SCUBE3 ITGB6 KCNK17 RBM24 SSTR1 CES4A CLDN15 RAD51AP1 GBP3 ADGRB3 LAMC2 ITGA2 PLEKHN1 APBB1IP KY DUOX1 GJB2 WSCD1 TPRG1 COLEC12 TNNT1 H2BC12 EPS8 GLS2 GINS1 EFNB3 FOXM1 SLC8A2 HAPLN3 S100A10 OLFM1 ADAM17 PROM2 IGSF1 DDR2 CLDN1 MCF2L PDZK1 SLIT1 DUSP8 SLC26A3 KIF19 CNN2 TENT5C PLK1 KANK4 HAS3 SCEL CAV1 COL10A1 ANKS4B SP6 CA9 A2ML1 TMEM132D BEGAIN SPTB ICAM1 TMEM59L TRPM8 SPTBN4 DTL BEX2 GCH1 MAP6 STEAP3 DDX60L KIF5A RUNDC3A CXCL6 RCAN2 UBE2C TMEM92 SLC2A5 GAS1 TMC7 POLQ TNFRSF6B CCNB1 SECTM1 PTAFR SLC7A9 ABCA13 SKA3 PCP4 GPR39 CACNA1C NRXN1 ALPK2 TMEM158 ATRNL1 ATP1A3 JPH3 PLOD2 SERPINH1 ADAMTSL4 COL17A1 DEPDC1 REEP1 CXCL5 SCG2 IFI27 P2RY2 CELF6 SPP1 IRAK2 NT5E DPYD EMP1 FLVCR2 LAD1 CGB7 YAP1 CDHR3 IFI44L NSG1 SACK1A SERPINB3 EDA DPP6 PRUNE2 SELENOP FBN1 TMEM86B PADI1 ST6GALNAC2 H2BC5 DUSP26 ADTRP C19orf33 MAP7D2 ECT2 ADRA2C CD109 PTGIS ADGRV1 PROSER2 CEACAM6 CLIC3 HNF1A ACKR1 CYP24A1 CIROZ TFCP2L1 RFX6 GPER1 MEAK7 ANO1 SERTM1 CELF3 FYB1 NDRG4 DOCK5 IQSEC3 ADAM12 GFPT2 ITLN1 PODXL2 GPX8 MARK1 WNK4 SLPI KCNN4 ABCG2 SPINK5 CDA CACNA1H APLP1 HCN4 EGFL8 ANXA1 CORO2A PDX1 VIPR1 ANLN ARNT2 C6orf58 ALPP FAM107A RGS5 CACNA1A GNA15 DPY19L2 MTMR7 SLC6A4 KCNH6 NCAM1 MFAP5 VANGL1 IL1RAP ANOS1 SV2A MROH6 OAS3 SEMA7A CELF4 TPPP PRR11 XAF1 OAS1 SLC34A2 STK33 MYT1L KCNA5 PAK3 PTPRN2 INHBA VAT1L TMEM40 CTTNBP2 GALNT5 HBA1 FSTL3 FAM174B CD53 RHOF ADAMTSL2 DNAJC12 SH3GL2 MTURN LSP1 ADGRG6 SCG3 FSCN1 TRIP6 CDK1 TSPAN5 GATA3 ZNF185 KRT6A NAP1L2 KIAA0319 FPR3 SULT2B1 ESPN NEUROD1 CYP46A1 MICB POLR2J2 LPCAT2 CDH11 AGMO HSPA6 CCNB2 WFS1 KRT16 HMGA1 PIP5K1B CLMP GRIA2 ABAT SEC31B PTGDR2 C1QL1 GPX3 SOWAHA SGSM2 SERPINB5 ELAPOR1 RGS9 LPAR5 USH1C TNFAIP8 CARMIL3 ADAM28 RND2 RRAD H2BC18 DYNC1I1 LRRC75A SPEG ADCY1 SDC1 COX6B2 FERMT1 CACNB2 ARSJ THBS1 ARHGAP44 SLC25A27 NEURL1 MUC16 CKB CR1 SERPINA6 KRT15 ABTB2 MST1R PPP1R1A SYT12 CEP55 PLK4 S100A11 UNC79 GJB4 TMC6 GIPR RCC1 RAMP2 P3H2 ATAD3C ZSWIM5 GNG7 NKX2-2 KIF20A F3 FANCA TFPI MMP9 TMEM198 CP IQGAP3 MYRIP CD84 BUB1B NUF2 SLCO1B3 TSPAN12 GLYCTK SERPINB7 CPLX1 SYT8 CCND2 MN1 PLAAT2 P4HTM SYT13 GRIK2 PCLAF COL5A1 SYT9 NUSAP1 FOXA2 EDN3 WHRN TREM1 B4GALT6 LYPD2 NAP1L3 UCN3 TACSTD2 TPBG STXBP5L PLPPR1 MNX1 AQP9 PTPN7 KLHDC7B PLPP4 AMIGO1 BMPR1B SLAMF7 CLGN ABCA3 KCNK3 NMU HK2 HLA-DOA PCSK1N AHNAK GALNT8 DDC NGEF SPHK1 EGLN3 SLC38A5 CXCL10 SLC20A1 B3GALT5 MCM2 RTN1 IL2RA NOL4 BATF2 MAGEE1 CDC6 MYO16 KIF4A CD44 PKMYT1 RTL5 TICRR SH2D4A ACMSD OVGP1 NRP2 EVPL INPP4B CYB5D2 SPRR1B KCNC4 RUNX1 CHGB SLC22A3 ADAM19 B4GALT1 TSPOAP1 CIRBP OLR1 FAXC S100A14 TMPRSS6 GPR132 CA8 CFB SLC35F2 FLNB SCAMP5 RADX SLC5A3 LILRB4 ARVCF SGSM1 ABCA12 FOXP4 GUCY2C CLMB BCAT1 ALDH3B2 LYPD3 SEC14L2 NCAPG ARL4C ABHD14A GFRA1 PNPLA7 LY6E LOXL2 SAMD9 PRRT3 MTCL3 FAM169A PCSK2 GSTP1 CHST6 DSC2 ISL1 PCDHGB2 PCDHA3 SLC11A1 C1QC MMP14 HHIP FAP MFAP2 TRPM5 SDS MSN HMGCLL1 PI3 JAKMIP1 SAMD5 FOXL1 TRPV4 GSTA4 PTPRU BST2 CYB5R2 BAIAP3 ARL4D KRT13 OAS2 KIF2C ITGB4 ATP6V0A1 CYBA CEP126 KIF23 MALL NEGR1 SLC4A8 RUNX2 SOCS2 MSR1 ZNF540 ARHGAP11A KCNC3 COMP CRYBA2 CDC20 MPP2 SYBU ANXA2 RNF157 ATP8B3 S100A16 AURKB JPT1 UGT1A6 ALDH1A3 CDK6 UHMK1 LHFPL2 PSCA FMN1 FRMD6 ZNF469 PGR ASF1B GBP2 LRRC37A3 MET PCLO TAGLN3 KIF5C KCNJ3 GXYLT2 LOC124900286 NELL2 SCG5 DDIT4 CDCP1 PPP1R3E APCDD1L PARM1 TMEM130 GRIK5 NPDC1 TMEM74B CTSH CCR1 GBP4 ACTC1 DCX IL6ST TSPAN7 WT1 LIF CLSPN PTPN14 KCNMB2 PTGFRN RADIL MLXIPL ITGAM SLC16A4 IL1RN PRPH TLR2 CALY FLRT3 TGFBI TGM2 FYB2 IRX2 PNMA2 LY75 RNASE7 LAMP3 HMGA2 SNPH CDT1 MOCOS SULF2 ABLIM3 MYBL2 IL18 ARHGEF26 ADM NTM RIMBP2 DIPK1B TNFRSF10B PDK4 PI15 MMP1 SLC2A3 ADAMTS14 TBC1D2 MKI67 TINAGL1 ERLN PTPRT TROAP INA VSIG4 FAT1 EVI2A SMIM24 STYK1 BSN OASL MAGED4 KLF7 FAT2 EPHX2 NYAP1 TRPS1 SFRP2 KIF14 AXL CDCA8 CYP4F11 TK1 HSD11B1 RETREG1 CA12 COL11A1 PAX6 RAB27B AKR1C4 PIEZO1 MGST1 C8G HES6 KIF26B TRIP13 ATP2A3 PHACTR3 PPP1R13L MUC5B NCAPH CARMIL2 XDH KNDC1 PLAAT4 ICA1L SNAI2 ASTN1 PSD LIPH CLEC5A CENPF PPFIA3 TNS4 TMED7-TICAM2 SLC52A3 GABRB3 PYGL S100P CDC45 CCDC184 FCGR2A RAP1GAP PSMB9 ZNF467 PTPRN LONRF2 GNAO1 RAB39B CIP2A DGKH SLC7A14 GREM1 C2CD4A QDPR SLC2A1 ST6GAL2 EGFR BIRC5 EMCN SH3RF2 GRIA3 CYP1B1 LIN7B PPP2R2B CLDN9 ALOX15B MYO1G IFIT3 C1QB PLBD1 CEMIP SHCBP1 GPR87 SLC7A11 TTLL6 COL5A2 CST6 GJB6 RET USH2A MT2A GPR162 POU2F3 BEAN1 PTGS2 KCNK16 FGF13 KCNH3 MDFIC DAW1 APOC1 MS4A8 TYMP NOTCH2 PARD6A PAIP2B COL28A1 ERO1A KRT4 FSTL4 RASA2 TPH1 GJB3 SDC4 CAND2 G0S2 GLI2 CDCA5 CDKN3 P4HA1 SYT4 EGR3 CKS2 TNFRSF10A C21orf58 ZSCAN18 ARSI RAP1GAP2 RAB26 KRT6B SYT1 GCK MUC4 AKR1B10 ADAMTS12 COL9A1 ITGA3 GBP1 PRRG1 IL1A DOCK3 PCDHA11 S100A2 EFCC1 TMEM132E TNNI2 S100A1 SFTA2 RIMS2 IQCN RIPK2 PCDHGA10 TOR4A PROC CFAP70 PCDH7 PLAUR EFR3B TRIM29 SCN3B CILP2 APOBEC3C DSCAM TAFA2 SIGLEC10 PLAU EYA2 PSTPIP2 LAMA1 RALYL EPSTI1 KIF1A LRG1 CILP MDFI COL4A5 HCAR2 ATP1B2 UNC13D RGS11 MMP10 TLR3 MAP3K15 PRLR PPM1H COL12A1 MYOCD VGLL3 RASD1 NCF2 EPHA10 FMC1 NPHS1 TAP1 BUB1 CHI3L1 NECTIN4 EVI2B FOXA3 ESPL1 MME RDH12 S100A9 CRABP2 SLC16A5 NACAD MACROD2 FNDC1 PBK CAV2 TUBA1C KCP TTK DLGAP5 RRM2 KNL1 DACT2 CENPU SOBP SPOCK1 BMAL2 LY6D IL1R2 YBX3 KCNIP1 ELOVL4 FRRS1 PDZD4 ANXA3 MMP11 CBX7 APOL1 TDO2 WNT4 PADI3 BARX2 COL8A2 ADAM9 ACVR1C RACGAP1 NSG2 IGFBP2 SYP ITPR3 SERPINB4 CENPE KIFC1 KRT7 PLEKHB1 DNAJB13 GNG2 SLCO4A1 SUSD4 BIRC3 SMIM3 CACNA1D SDR16C5 MSI1 LOX DLG2 BEX5 COL6A3 PACSIN3 RALGPS1 TMEM151A SCGN DLGAP1 C6orf132 MARCO SLC45A1 MMP2 MAPK8IP2 MCOLN3 CACNA2D2 GRM4 UNC80 MYOF HAP1 CACNA1B MRC2 EHF KIF11 MANEAL IGSF9 EZR SCNN1A ZNF483 NOVA1 MTERF2 MAPK4 KRT19 TPX2 COL8A1 ATP6V0E2 B3GNT5 ADA PLCB4 RHBDL2 KIRREL1 MSLN NEMP2 NKX6-3 SEPTIN5 FCGR2B SAMSN1 MAPK8IP1 ATCAY SPIRE2 ARX MUC21 ZMAT1 LAMB3 DIAPH3 SSTR2 RAB3C CD180 PRRX1 LRRC24 KIF18A WDR17 KRT80 RAB38 TCN1 CCDC181 CLCF1 VCAN CHGA RPS6KL1 IDO1 FPR1 LRRC15 RNFT2 SNAP91 SEMA3A FGFBP1 NLRP2 SACK1D CD68 MXRA5 EML5 CPLX2 CCNA2 PLEC SH2D3A CRYBG1 DSCAML1 COL1A2 CADPS KRTCAP3 CDH26 CXCL1 BTNL9 OGDHL CBFA2T3 CHST11 PITX1 ADGRF4 AMIGO3 REST SCN3A AHNAK2 FAM135B TRIM46 IFI30 LCN2 SALL2 RARRES1 SHC2 ADCY2 KRT14 CLCA2 INCENP ABLIM2 ADGRF1 CHRNB2 TFAP2A ITGB3 GPRC5A ABCA5 FBXL16 TFAP2C DNAH9 MYEOV KCNH2 AJUBA IL20RB DEPDC1B METRN REEP2 GPRASP1 PTHLH LAPTM5 CHD5 POSTN TSKU PIPOX TOX ITGA6 OSMR TGIF1 MCM4 PRSS23 PKP1 PTGES KCNJ11 DKK1 CAMK2B CSAD EPHA2 HS3ST1 IFITM1 CD163 ASPH SERPINB2 KIF20B KL BICC1 SLFN5 LDLRAD3 SVOP ADORA2B TOP2A ACSL6 TLE2 ATP8A1 EML6 PLXNA1 PCSK1 TRIM16 ACACB TES LRRN1 DPM3 IGFBP6 LCP1 LIMS1 TAC1 PDE9A HLA-G PAEP GAMT ECM1 REL TMPRSS4 LRRC8A CRYBG2 CCL20 CRMP1 AIM2 PCDHA6 TRIP10 RAMP3 HILPDA ST18 STRIP2 TMOD3 TNC ACKR3 FGF19 ADORA2A SLAMF8 TPGS1 SLC37A2 UCHL1 DDX60 ITGB2 TCEAL2 EREG WNK2 AMER3 SLC1A3 CTSV EPHA7 NFASC VAMP2 GTSE1 VWA5B2 TNFAIP6 UPK3B IFI16 LGALS1 RAI2 FAM222A SERPINE1 THBS2 KCNMA1 FRMPD1 GC HJURP SIX1 BRCA2 FAM47E TMOD1 SST EDAR BCAR3 CSTA PPL CCN4 CENPM SPRR3 WDHD1 NDC80 VGF DGKB APBB1 PCDHB4 RHCG PLCD3 IGFL2 PTK6 PRSS21 GBP5 ZBED2 IGF2BP3 CTNNA2 ARFGEF3 SPATS2L HID1 NBEA FLNC ALDH3B1 NRCAM TBX15 GPD1 SLC22A17 MELK GJB5 TMPRSS11D PRSS22 ALOX5AP COL1A1 IGF2BP2 MARCHF4 CMTM7 P4HA3 FGFR4 ANKRD50 LRRC4B BRSK1 FCGR3A SEC11C CRYM SLC26A11 WNT7B NEK2 KLKB1 HSF4 FN1 TSPAN11 CLCA4 SLC16A3 SLC6A19 CGB5 MTUS2 MRAP2 C3 ABCB4 PDXP PRC1 CDCA7 NAP1L5 SYT7 AKR1C2 STEAP1 SPOCD1 B3GNT3 FOXC1 DAPP1 GNG4 FRZB MATCAP1 RORC C2CD4B CDCA2 GNAZ LMNB1 GALNT16 PEMT PHLDA2 PTTG1 MELTF CD86 HAVCR2 ZFP36L1 TGFA AP1S3 HLF TMEM61 SERINC2 NCALD KLK10 KLHL32 PLA2R1 VGLL1 COL7A1 GRHL2 MAP2 INSM1 C2orf72 SLC16A1 SLC6A20 PEG3 FXYD6 RASA4 SEZ6L2 PLPP2 RPH3AL ATP1A2 SULF1 RAB31 RASGEF1A CXCL8 BAZ1A ADGRL1 ST3GAL1 RAC2 TMCC2 TSPO SIGLEC1 KLF5 PKP3 ITGA5 FXYD1 UNC13A PHYHIPL GOLGA7B KIF15 RMI2 MUCL3 MPZL2 MYEF2 MAPT SNAP25 OSBPL3 HLA-DQB1 COL3A1 ALS2CL DNAJC6 RAB3B TM4SF1 PTPRC ITGB7 PLS3 SACK1B IGFBP3 ITGA11 MNDA DHRS9 CHSY3 CELSR1 B3GAT1 CFAP410 RXRG TWIST1 OTULINL DSG2 HMMR KIF12 UGT1A10 CPE SFN CXCL17 FMO1 SYT5 PAQR5 CASP8 CDH3 SELP SELPLG RHOV KRT6C SLC2A10 ZDHHC20 GPNMB WNT10A KSR2 SEMA3C KLK7 TMEM154 CTHRC1 AURKA KRT5 LDHA TMEM145 MISP3 CXCL11 PLAT BEX1 EFNB2 DSG3 ANO5 UBE2QL1 DCBLD2 VWA7 ANK2 LYPD1 TFPI2 RBL1 DEFB1 FAM167A SLC6A17 KIF18B SLC7A8 HES2 KRT17 BRSK2 PLIN2 SAMD9L DTNA AK4 KLK6 CD300A INSYN1 PLGLB2 MAST1 TP63 CNTN5 TMEM132B LRRC8E RAD51 SYN1 SLC29A4 SEMA3G CAPG TNFSF9 JAKMIP2 CLDN3 MMP13 HLA-DRB1 FJX1 SEZ6L PCDHA5 ITGA7 SERP2 KLK8 CALB2 MYT1 SIX4 PLEK2 TBX6 FAM111B GPC1 TNFSF11 PDGFC TREM2 HEPACAM2 SYNM EPYC AP3B2 FCER1G TDRD9 RIC3 EFNB1 LAMA3 ASPM ANGPTL4 MAGED4B NLN ALDH3A1 SRPX2 KYNU BATF TOGARAM2 PLEKHA7 WNT7A ERO1B AREG CFH FMN2 CLEC3B ABCC8 RAB3A DSC3 POPDC3 LY6H REC8 CDKL5 CXCL9 HRH1 CKAP2L SPRR1A SCGB2A1 EMP3 TGFB2 NAMPT STXBP1 F10 FOSL1 NANOS1 RHOD RASEF
Column: 12916_2017_936_MOESM4_ESM.xls-Table_S2-Supplementary_Table_2_List_of_1_400_genes_differentially_expressed_between_the_STS_samples_and_the_LTS_samples_of_the_learning_set
Caption: the two opposite groups of patients, including 17 LTS and 22 STS. Analysis identified 1**4**  List of 1400 genes differentially expressed between the short-term survivor (STS) samples and long-term survivor (LTS) samples of the learning set. List of 1400 genes differentially expressed between the STS and LTS samples of the learning set. (XLS 382 kb)

Genes (1375): SCGN AREG LRRC15 CIRBP ATCAY RTL5 LPAR5 SEC11C PLA2R1 CKS2 CAND2 PPM1H ALDH1A3 CCN4 MCF2L PCSK2 FYB1 STXBP1 TICRR MELK SPP1 MUC5B C8G TFCP2L1 TLR3 ZFP36L1 KRTCAP3 BST2 SIGLEC1 P3H2 GUCY2C PTGIS CXCL17 TNC ABLIM2 PLBD1 KLK10 EGR3 DEFB1 NFASC FBN1 SMIM3 IGSF9 RUNX2 LONRF2 PLK4 KIF2C B4GALT1 ACVR1C SVOP MSN DUSP26 LIPH PAQR5 PTPRN APOBEC3C COL10A1 CHGA AQP9 PLEKHN1 PCDHGB2 MARCO KIF5A ARHGAP11A VAT1L SYP MDFI METRN ARL4D SCN3A TFAP2A XAF1 SCG3 RASA4 C1QL1 SPINK5 GPR132 ZSCAN18 DDR2 AP1S3 NOVA1 SPRR3 SFN TES CLDN1 SPATS2L IRAK2 SLAMF7 SEZ6L2 EPHA7 ICAM1 GPR87 MYEOV KIF20B YBX3 DOCK3 SSTR2 ITGA5 MCOLN3 RAC2 SLC38A5 RNASE7 TAP1 CASP14 PPL TMC7 PLK1 PTPN7 CLMP CELF4 GBP3 KRT5 PLAUR CCL20 WDR17 KIF26B FANCA SLC25A27 SERPINE1 TBC1D2 FGFBP1 PCP4 SLC26A3 SLC16A3 ACKR1 EVI2B KL P2RY2 LRRN1 SNPH NPDC1 KCNH6 PDK4 NACAD REEP2 TOR4A CDC45 APLP1 TNFRSF6B ARHGEF26 CBFA2T3 OSMR CDA LAD1 SERPINB7 PROSER2 IGF2BP3 DDX60L RMI2 LIF BIRC3 KCNMB2 OLFM1 CPLX1 DYNC1I1 KLHDC7B UCHL1 C1QC TINAGL1 NLRP2 GRHL2 PTHLH E2F1 SEMA3A GRIK5 FAXC ADAM28 PSD CKAP2L RAMP2 NBEA DSCAML1 IGSF1 LY75 CCNA2 SULF1 RHOD REC8 LRRC4B WNK2 MYT1L SRPX2 MAP7D2 VIPR1 SEC14L2 SLPI SLC16A4 KRT19 ELAPOR1 AURKA SP6 PSTPIP2 CHST11 TSPAN11 ALDH3B2 ATP6V0A1 NUSAP1 SLC34A2 PADI1 RGS9 DEPDC1 WHRN DPM3 RAB39B MMP9 TREM1 KIF18B ANXA3 DHRS9 SYT7 TWIST1 PRRX1 SERPINA6 CAMK2B DGKB STK33 EVPL C3 HMGA2 CTSH KRT6B S100A1 VGF FOXL1 CACNA1D ADAMTS12 SOWAHA FPR1 P4HA3 GLI2 ABCC8 KCNJ3 ITPR3 TMED7-TICAM2 KIF18A ATP6V0E2 CACNA1A GATA3 BUB1B CLDN3 UNC13A CDKN3 CACNA1B RHCG SFRP2 FAM169A F10 TOP2A DPP6 TGM2 DTNA FAP HK2 TRIM16 PPP2R2B HID1 PDGFC ADGRG6 EDA G0S2 FSTL3 SLCO1B3 GRIA2 ITGA3 SPTBN4 TMEM74B HAS3 TMEM132D EMCN COL5A1 TMEM145 STEAP1 GBP2 MEAK7 KCNK3 CLGN CIROZ DNAJC6 PNPLA7 ADTRP GALNT16 KLF5 SEMA7A HSD11B1 SH2D4A DACT2 DKK1 TNFRSF10B CACNA1H ADAMTSL2 TACSTD2 LOXL2 LAPTM5 ATP1A3 EPHA2 ST6GAL2 IL20RB EPHA10 INSM1 S100A11 CST6 RIPK2 DIPK1B ADA DLGAP5 CRABP2 SEMA3G MAPT SLC2A3 ITGAM CELF6 EYA2 KRT6C PTPRT PLEK2 TMPRSS11D SGSM2 EPSTI1 SERPINH1 PTK6 LY6H EFNB3 NUF2 TGIF1 ANKRD50 NRXN1 ITGB6 FERMT1 JPT1 CARMIL2 EGFR CR1 RASA2 CCDC184 FAM47E ABCA12 MANEAL SLCO4A1 RAB27B ALS2CL BMPR1B PCSK1 KIF11 CDH11 SLC45A1 SLC6A17 PDX1 ITGB7 NEMP2 FLNB ARSI KIF4A SERPINB2 SELP PLOD2 SACK1D MT2A B4GALT6 B3GAT1 MMP2 RAP1GAP ECM1 SLC2A10 APOC1 PLAU TENT5C SERPINB3 PCDHB4 PRSS21 HAPLN3 GRM4 P4HTM GINS1 PITX1 FRMD6 RFX6 AMIGO1 CAPG H2BC12 ARNT2 VGLL3 MGST1 EML6 KRT4 MUC21 UPK3B KLHL32 PRC1 TROAP SLC16A1 CELSR1 PLIN2 KLK7 SKA3 SPIRE2 FRMPD1 RETREG1 MAGED4B FAT1 SALL2 PPP1R3E PCDH7 XDH MS4A8 SDS LCN2 DSCAM ANKS4B TRPM5 CEP126 LILRB4 FYB2 PPP1R1A CCND2 COL8A1 PHYHIPL S100A2 DDIT4 AJUBA TAFA2 COL6A3 PTAFR CENPU RNF157 UCN3 ANO5 MRAP2 CA9 CDH3 SNAP91 SIGLEC10 OSBPL3 CIP2A KCNIP1 OGDHL TMEM132E GPNMB NEK2 SPRR1B CD180 ALDH3B1 ARSJ TAGLN3 CLEC5A MYO16 TMCC2 ELOVL4 CXCL8 LAMB3 FMO1 KYNU TMEM154 PLAAT4 ITGA2 SSTR1 THBS2 PDZK1 SLC7A9 RAB31 TMOD3 PTPRU EREG ZSWIM5 KRT6A PKMYT1 COL1A2 TMEM198 NRCAM RNFT2 PCDHA6 CHST6 LRRC8E KRT13 RND2 ERO1B TNFAIP8 RUNDC3A ALPK2 SPRR1A EGFL8 TREM2 AK4 CDC6 HBA1 NCAPH CRMP1 RGS5 GABRB3 RAB3B FGF13 HLA-DOA EVI2A SLC2A1 PLCD3 SOCS2 NKX6-3 MNX1 HCAR2 ESPN HRH1 TMOD1 MARCHF4 LIMS1 USH1C ITGA11 PTGDR2 FGF19 ATP2A3 HJURP LRRC75A H2BC18 DSG3 CTNNA2 TRIP13 PAIP2B MYBL2 CLCA2 CYP1B1 TNFSF9 DEPDC1B SDC1 FRZB PAEP TMEM86B CD68 ADAM8 HHIP MICB TPBG CDK1 PPP1R13L SLC52A3 POLR2J2 KCNH3 TTLL6 RASEF ABCA3 KCNK16 EFCC1 RCAN2 FSTL4 CDHR3 LRRC24 VCAN ARVCF CD163 TLR2 KNDC1 LY6D SCG2 KIFC1 MYO1G CSAD TMEM130 ANXA1 PGR CDCA7 SNAP25 CFAP70 JAKMIP1 SLC6A4 MUC16 FOXP4 IL1RN SLC7A11 HES6 APBB1IP SERP2 PLXNA1 TYMP AGMO CACNA2D2 PACSIN3 MMP13 SLC20A1 BRSK2 ASTN1 EHF LRRC8A STRIP2 AKR1B10 ERLN PTPRN2 SLC8A2 BEX1 AURKB BICC1 C6orf58 KCNN4 JPH3 NCAM1 ZNF185 TNFRSF10A SLIT1 MARK1 KIF12 IGFBP6 HS3ST1 GPC1 SNAI2 KRT80 GSTA4 EGLN3 GLS2 COL9A1 ADAM17 OAS2 TDO2 KCNH2 RHOV POPDC3 SELPLG LYPD3 YAP1 NKX2-2 FCGR2A DGKH BAIAP3 APBB1 TSPAN12 MMP14 EPHX2 KLKB1 WDHD1 SFTA2 PRRT3 LGALS1 PLCB4 TMC6 TP63 INCENP TNFSF11 CRYBA2 RHBDL2 PIPOX KRT16 RAP1GAP2 B3GNT3 CXCL6 HILPDA ISL1 FPR3 SOBP DNAJB13 RIMS2 SLC6A20 SLC22A17 SPHK1 KCNA6 BATF2 RADIL PLPP4 TNFAIP6 TM4SF1 TGFA KCNMA1 EFNB1 PLEC MFAP2 FCGR2B CA12 GADD45G TMPRSS6 MMP10 DOCK5 CXCL5 LCP1 GAS1 TMEM151A WNT4 ALOX15B APCDD1L SH3GL2 GPRC5A CLIC3 PCDHA11 FRRS1 MALL DNAJC12 CXCL11 CDCA5 ZNF469 TNNT1 SLC6A19 F3 SYT5 AKR1C4 TSKU GOLGA7B TGFBI KCNK17 CPLX2 CDK6 NCALD ADM ARL4C RALYL MTMR7 ACKR3 FAT2 IQCN PODXL2 PLEKHB1 ACACB NTM PRLR RET IGFL2 RAB3A SCG5 HSF4 GCH1 TFPI2 SERINC2 BIRC5 OAS1 MAP3K15 DDC GRIA3 RASD1 RORC NAP1L2 SLC29A4 CD86 SELENOP MAP6 ADCY1 ABCA5 MET ITGB2 PI3 GTSE1 EDN3 LDLRAD3 NLN LOX SHC2 SIX4 MAGEE1 HMMR DTL FNDC1 EFNB2 AHNAK2 ARFGEF3 CYP24A1 ZNF483 CHRNB2 ABTB2 MYOCD NELL2 GREM1 FSCN1 FGFR4 MME HLA-DQB1 COLEC12 ST18 TMEM158 MCM2 DCX S100A10 COL17A1 PLAT TFAP2C BUB1 CYP46A1 PTGFRN RGS11 EMP1 SUSD4 MTERF2 DDX60 CD84 MTURN IRX2 DSG2 MSI1 FLRT3 S100A9 CAV1 TRPS1 ZMAT1 DNAH9 CXCL9 SYNM CILP2 IFI27 IL2RA IL18 MTUS2 RIC3 OVGP1 SV2A IGFBP2 ATAD3C S100A14 KCNA5 SLC7A14 TRPM8 LPCAT2 ADGRF4 HAVCR2 CYP4F11 CEMIP RAMP3 FOXM1 KIRREL1 MFAP5 MSR1 PEMT C6orf132 WNT7A CEP55 MN1 SYT13 PTPN14 CYB5D2 PROC CEACAM6 KCNJ11 KIF23 CMTM7 B3GNT5 RPH3AL ASPH TUBA1C SPOCK1 CDH26 SYBU CDT1 GIPR CDKL5 INHBA ERO1A MAPK8IP2 NAMPT ZNF540 KNL1 MAGED4 QDPR ADAMTSL4 WSCD1 RACGAP1 ALOX5AP DLG2 KLK8 FAM167A CLSPN HSPA6 SH2D3A S100P TSPAN5 ASF1B SH3RF2 PIP5K1B REEP1 RHOF EPS8 LIN7B DCBLD2 DUSP8 S100A16 MMP11 CDCA8 RTN1 KRT15 GJB5 POLQ SLC37A2 BTNL9 KIF19 RRM2 MRC2 ASPM DPY19L2 MAPK8IP1 TDRD9 CLCA4 TRIP10 PLPP2 ZBED2 PTTG1 CA8 SLC26A11 KRT17 EMP3 LAMP3 GJB3 GBP5 ITGB3 CXCL10 NOL4 SLC16A5 LSP1 IL1RAP DAPP1 HCN4 NDC80 GALNT5 CYB5R2 DSC3 MPZL2 TMEM132B GJB4 SYT12 SLC2A5 TPRG1 AMER3 NGEF PPFIA3 CES4A MNDA PI15 SCEL AKR1C2 NCF2 FOSL1 SYT4 VAMP2 UGT1A10 PLGLB2 RAD51 SEC31B IFI30 ADGRB3 SPOCD1 ANK2 GAMT CASP8 CALB2 RRAD SLC1A3 CAV2 DIAPH3 TSPOAP1 HLA-DRB1 ANXA2 TSPO KIF5C TMEM61 TPPP GBP1 CHSY3 NPHS1 ACSL6 SLC35F2 SPEG BAZ1A ABCG2 TMEM40 TMEM59L CRYBG2 ATRNL1 ADGRF1 GXYLT2 SYT9 POSTN LHFPL2 EZR PADI3 MELTF EPYC SLC11A1 TPX2 TSPAN7 ITGA7 PAK3 SERPINB4 SACK1B MAPK4 FOXA3 LDHA AMIGO3 KCNC3 SAMD9 GNG4 OASL MPP2 WNT7B IGF2BP2 FCER1G STXBP5L GJB2 COL5A2 ABLIM3 PCLO PIEZO1 GPER1 BARX2 BMAL2 EFR3B AXL FCGR3A FAM222A NCAPG INSYN1 CENPF SLFN5 PLS3 BCAT1 COL7A1 WNT10A PDXP RIMBP2 APOL1 REST SPTB ADGRL1 HMGCLL1 IFITM1 DLGAP1 GPR162 COL3A1 MOCOS SLC22A3 UNC79 BEX5 ADORA2B MLXIPL CD300A HEPACAM2 SHCBP1 MAST1 INA ALPP RAI2 A2ML1 SCN3B B3GALT5 KIAA0319 CD44 CD109 C2CD4B SYT1 NSG1 OLR1 FAM174B MDFIC ECT2 NAP1L3 GFPT2 RPS6KL1 C19orf33 MMP1 CCNB2 BRCA2 TCEAL2 PTGES THBS1 FAM135B CLDN15 ABCA13 SST AP3B2 CLEC3B VSIG4 CELF3 IFIT3 CENPE UHMK1 UBE2C MROH6 MCM4 GNAO1 STEAP3 LAMC2 H2BC5 CGB7 PRPH PCSK1N KIF20A KANK4 CDC20 PROM2 LAMA3 ABHD14A LYPD2 GPX8 FAM107A SULF2 TMPRSS4 CYBA SLAMF8 ATP8A1 CNN2 CPE COL12A1 PDE9A GJB6 MYT1 KLF7 ICA1L ACTC1 PRR11 NECTIN4 MXRA5 ADCY2 COL4A5 PCDHA5 NANOS1 TRPV4 CDCA2 CARMIL3 PEG3 MAD2L1 LRG1 SEMA3C KLK6 MUCL3 SCUBE3 CLMB PHACTR3 PARM1 DAW1 IGFBP3 CILP UGT1A6 CKB SCAMP5 C2CD4A ARX TBX15 TNNI2 UNC13D RCC1 GBP4 HLA-G IFI44L FXYD1 VGLL1 NYAP1 TK1 LYPD1 MAP2 RAB38 ANGPTL4 CLCF1 MACROD2 RALGPS1 PHLDA2 TTK CTSV PLAAT2 KIF14 TMEM92 GLYCTK BCAR3 IDO1 SLC5A3 TGFB2 MTCL3 PCDHGA10 ITLN1 SEZ6L HNF1A AIM2 C1QB COL28A1 PLEKHA7 VANGL1 GCK WFS1 CACNB2 TRIP6 TPGS1 TOX HMGA1 EML5 AHNAK SCGB2A1 ZNF467 TCN1 CFAP410 KCNC4 KCP STYK1 GNG2 BEX2 CCNB1 KSR2 CNTN5 WNK4 PCDHA3 KIF1A TOGARAM2 IL1A IL6ST SCNN1A ESPL1 SAMD9L CRYM RBL1 TBX6 BEAN1 NRP2 HAP1 PRSS23 OAS3 KIF15 ADAM19 HLF PNMA2 NMU GPR39 TNS4 RDH12 UNC80 ANLN PSCA C21orf58 PRRG1 ANOS1 DUOX1 SYT8 FMN1 PTGS2 DSC2 COX6B2 SLC4A8 FAM111B SAMSN1 SACK1A SAMD5 SERTM1 TRIM46 NDRG4 SYN1 TAC1 UBE2QL1 P4HA1 VWA5B2 SIX1 CXCL1 SGSM1 ATP1A2 ADAM12 ADAM9 KRT14 CD53 INPP4B LMNB1 GSTP1 MST1R FLVCR2 NAP1L5 REL CDCP1 CGB5 RASGEF1A LAMA1 IQSEC3 CCR1 COMP RBM24 CTHRC1 GPX3 RAB26 SERPINB5 COL11A1 ATP8B3 CSTA MUC4 CTTNBP2 ITGB4 SECTM1 POU2F3 NT5E CORO2A KRT7 DPYD SLC7A8 GC RAB3C PDZD4 IL1R2 PTPRC ATP1B2 PYGL ZDHHC20 NEGR1 CENPM RXRG TFPI FMN2 MYOF PCLAF NEUROD1 MSLN CFB ADRA2C JAKMIP2 PSMB9 TPH1 PKP1 TRIM29 ARHGAP44 RADX VWA7 CACNA1C MKI67 IFI16 SULT2B1 NSG2 LY6E BATF PBK CFH BSN CHGB FJX1 IQGAP3 CP SDR16C5 PARD6A GNA15 ADGRV1 ABCB4 RARRES1 FN1 RUNX1 MYEF2 ST6GALNAC2 NOTCH2 TLE2 ST3GAL1 MATCAP1 CALY GFRA1 KY LRRC37A3 FOXA2 SMIM24 ACMSD ITGA6 ALDH3A1 BEGAIN WT1 FXYD6 CBX7 EDAR PLPPR1 ADORA2A FLNC COL8A2 USH2A CHD5 CCDC181 ANO1 PRUNE2 FBXL16 ABAT GNG7 GPRASP1 CHI3L1 RAD51AP1 OTULINL HES2 GNAZ SDC4 CADPS GPD1 GRIK2 BRSK1 NEURL1 CLDN9 MYRIP COL1A1 HCAR3 C2orf72 ADAMTS14 PRSS22 FOXC1 PKP3 PAX6
Column: 12916_2017_936_MOESM4_ESM.xls-Table_S2-Unnamed_1

Genes (25): RAMP2 COL28A1 DHRS9 ADGRG6 RASGEF1A EPHA7 CD180 H2BC18 SOCS2 ZDHHC20 WNK2 GPR87 EGR3 MTURN TREM2 RAC2 APBB1IP CLMB S100A1 PLCB4 KRT13 NAMPT SYNM MACROD2 B4GALT6
Column: 12916_2017_Article_936.nxml--Symbol
Caption: a multigene classifier from the 1400-gene list. Logistic regression analysis retained 25 genes (Table **3**)  List of 25 genes included in our prognostic classifierGPR87KRT13RAC2C16orf74NAMPTDHRS9HIST2H2BFTREM2ZDHHC20CD180ADGRG6APBB1IPEGR3MACROD2EPHA7RASGEF1ASYNMS100A1WNK2RAMP2SOCS2COL28A1B4GALT6PLCB4MTURN

Paper: PMC5606023
